Source: Rummagene, which extracts columns of genes from supplementary tables. Genes are given as human symbols even where the study used another organism, and not in the table's order.

Genes (6): IL10, CCL2, CCL3L1, CCL3, CXCL2, CXCL12
Column: mmc5.pdf-0-Ligand

Genes (7): CCR1, CXCR4, CXCR3, CCR2, DPP4, IDE, CCR5
Column: mmc5.pdf-0-Receptor

Paper: PMC11365369
